Paper: PMC11062908
Source: Rummagene, which extracts columns of genes from supplementary tables. Genes are given as human symbols even where the study used another organism, and not in the table's order.

Column: 41589_2023_1466_MOESM1_ESM.pdf-17-Targets
Genes (20): AXL FLT3 SYK EPHA1 EPHA3 PLK2 ALK SIK1 FGR FYN YES1 PAK6 RET BTK LCK HCK BMX FER IRAK4 ABL1

Column: 41589_2023_1466_MOESM1_ESM.pdf-18-Unnamed_1
Genes (12): BTK HCK FLT3 CSF1R FGR FLT1 FER FYN BMX AXL ABL1 ALK

Column: 41589_2023_1466_MOESM1_ESM.pdf-19-Unnamed_0
Genes (12): STK3 RET LCK IRAK4 STK4 PAK6 PTK6 MARK1 SYK PDK1 YES1 PLK2

Column: 41589_2023_1466_MOESM1_ESM.pdf-26-Gene
Genes (34): FYN PAK6 BMX FLT3 FGR ABL1 ALK PPP2CA PRKG2 AXL RPS6KA3 G6PD STK3 FLT1 EPHA3 MARK1 RPS6KA2 CAMK1 MKNK2 PDK1 CSF1R HCK PTK6 SIK1 BTK FER CHEK1 NUAK1 PLK1 EPHA1 RET IRAK4 LCK LYN

Column: 41589_2023_1466_MOESM14_ESM.xlsx-4b-Target
Genes (34): RPS6KA3 IRAK4 MKNK2 ABL1 SIK1 CHEK1 FLT1 RPS6KA2 STK4 PRKG2 STK3 FER NUAK1 HCK LYN RET SYK MARK1 AXL BTK PDK1 YES1 ALK CSF1R FLT3 FGR CAMK1 FYN EPHA3 PTK6 LCK BMX EPHA1 PAK6

Column: 41589_2023_1466_MOESM14_ESM.xlsx-4c-ABL1
Genes (33): BTK LCK HCK SYK AXL STK3 BMX PAK6 CAMK1 YES1 MARK1 CHEK1 RPS6KA2 FLT1 EPHA3 FGR FER ALK EPHA1 NUAK1 SIK1 FYN RPS6KA3 STK4 LYN IRAK4 PRKG2 PDK1 MKNK2 FLT3 RET PTK6 CSF1R
